Paper: PMC5881110
Gene lists read by software from the paper's tables and supplementary files (Rummagene). Names were converted to human gene symbols, whatever the organism studied; row order is not kept.

Column: v1.xml-Table_II-Gene_Symbol
Genes (12): DNMT3B GCLC GLRX GSR GSTA3 GSTP1 MGMT MTHFD2 MTRR OGG1 RFC1 SOD1
